Paper: PMC9206459
Source: Rummagene, which extracts columns of genes from supplementary tables. Genes are given as human symbols even where the study used another organism, and not in the table's order.

Column: jir-15-3477.nxml--ID
Caption: screened 76 genes with P < 0.05 from the identified 162 lipid metabolism-related DEGs (**Table 2**)  Univariate COX Analysis of Different Lipid Metabolism Genes (P < 0.05)LEPRADMADH1CCCDC3PLTPPCK1FGF2G0S2MGLLHCAR2ACACBCD36KLF4ADH1BDGAT2PTGISLGALS12CAV1LRP1TEKENPP2RETSATANXA1GPAMPLIN1HSD17B13ADIPOQACSL1BMXCYP2U1LIPEAADACLPLVAV3FABP4ANGPTL4PDE3BMLXIPLCIDEAEGR1QKIPDGFRACEBPA
Genes (43): LEPR, ACACB, EGR1, PDGFRA, LIPE, TEK, ADIPOQ, BMX, HCAR2, AADAC, ADH1C, GPAM, FABP4, QKI, CAV1, ENPP2, CCDC3, ANGPTL4, ADH1B, CD36, CIDEA, CYP2U1, LGALS12, CEBPA, PTGIS, FGF2, PDE3B, PCK1, VAV3, LPL, MGLL, ACSL1, HSD17B13, DGAT2, PLIN1, ADM, PLTP, KLF4, MLXIPL, G0S2, RETSAT, ANXA1, LRP1
